Paper: PMC13695656
Gene lists read by software from the paper's tables and supplementary files (Rummagene). Names were converted to human gene symbols, whatever the organism studied; row order is not kept.

Column: 787_2026_3023_MOESM1_ESM.pdf-17-Unnamed_0
Genes (5): IL6 TNF CRP IL10 SOD1
